Paper: PMC12041747
Gene lists read by software from the paper's tables and supplementary files (Rummagene). Names were converted to human gene symbols, whatever the organism studied; row order is not kept.

Column: pgaf121.nxml-Table_1-UCSC_Ref_gene_name
Genes (19): ACTN1, ASPRV1, BIN1, CCR10, CDK2AP1, DDA1, DENND2D, DPEP2, GRB7, ISG20, PCOLCE2, RPL13, SFMBT2, SOCS3, STK24, SYNGAP1, TGFB1I1, TMEM91, VGLL4

Column: pgaf121.nxml-Table_2-UCSC_ref_gene_name
Genes (12): CIMAP3, CYSTM1, DDR1, DGKZ, FGF11, LTK, REC8, RNF208, TNS3, TP73, USP3, VARS1
